Paper: PMC8717113
Source: Rummagene, which extracts columns of genes from supplementary tables. Genes are given as human symbols even where the study used another organism, and not in the table's order.

Column: JSP2-4-e1182.nxml--Gene
Caption: Raw264.7 cells were seeded in six‐well plates (**1**)  Primer sequences used for real‐time PCRCTSKMMP9NFATC1PAX6GAPDH
Genes (5): CTSK PAX6 NFATC1 MMP9 GAPDH
